Source: Rummagene, which extracts columns of genes from supplementary tables. Genes are given as human symbols even where the study used another organism, and not in the table's order.

Genes (187): ABHD2 ABI3 ADAMTS8 AKAP11 AMMECR1 AMOTL2 ANKIB1 ARHGAP20 ATP2A2 B3GAT3 BCL2L11 BIRC5 BST1 BTBD9 C1orf159 CA5B CARD8 CCDC50 CCL22 CCNB1 CCND2 CD44 CENPN CFLAR CIITA CLEC7A CLIC5 CLTC CREB5 CTSO CXCL16 CYB5A CYP4B1 DBF4 DENND1B DENND5B DEPDC1B DNHD1 DSG2 DTL EPAS1 EPB41L4A FBXO45 FGL2 FHDC1 FIRRM FLVCR1 FOXA3 FZD8 G6PD GALNT4 GFPT1 GPR132 GPRIN3 GSTCD GSTM3 HAS3 HAVCR2 HOMER1 HSPA5 HSPD1 IDE IL16 IL6ST ILF2 ISM1 ISOC2 ITPR1 JDP2 JUN KCND2 KCNJ8 KCNN4 KIAA0408 KIAA0513 KPNB1 L2HGDH LAPTM5 LCOR LIG3 LPGAT1 LRP2BP MACC1 MACF1 MBTPS2 MCM8 MEF2C METTL8 MIX23 MLLT11 MPEG1 MYL6B NAA15 NCAPH NDUFS1 NFATC1 NHSL3 NIPAL3 NOL10 NPAS2 NSF NT5DC3 NTRK2 P2RY13 P4HA1 PAFAH1B1 PBK PBX1 PDE3B PDE4C PDIA3 PDXK PI15 PIF1 PIK3IP1 PITPNM3 PLIN5 PLOD1 PM20D2 PNO1 PODNL1 POLQ PPP1R3B PRKCH PROM2 PRR11 PTPRB RAB14 RBL1 REEP3 RFC5 RGL1 RGS11 RIMOC1 RIMS3 RNASEH1 RNF125 RNF144B RNF207 RPS6KA2 RSAD2 SAMD5 SCN1A SCN8A SEC24A SECTM1 SESTD1 SETBP1 SKA1 SKA3 SLC25A15 SLC39A6 SLC44A5 SLC46A2 SLC4A4 SLC7A11 SMARCA2 SPN SPRY4 STK10 STK40 STMN1 STX7 TBC1D10C TCF21 TEF TFDP2 TLR7 TLR8 TMEM125 TMEM170B TMEM64 TNNI1 TPK1 TRIB3 TRIM59 TRIOBP TTYH3 TXNDC5 WASF3 WDR76 WNT10A WNT7B ZC3HAV1L ZCCHC2 ZNF385B ZNF468
Column: CAM4-10-3700-s001.xlsx-sheet-Unnamed_1; CAM4-10-3700-s002.xlsx-sheet-Supplementary_Table_S5
Caption: Table S5. Other candidate genes with known functional impacts in cancer include RGS11, 31 RP**S6**  Table S6  Click here for additional data file

Genes (108): ABCC4 ACVR1B ADGRF3 ANKS1A ASB7 BABAM1 BAG6 BPTF BRCA2 BTNL2 C8orf34 CABCOCO1 CACNA2D1 CAMK2D CDH8 CDH9 CHEK2 CHRNA3 CLPTM1L CMKLR1 COL1A1 CPS1 CRP CTIF CYP2A6 CYP2A7 DCBLD1 DCC DKK3 DLST DORIP1 DSCAM DUSP23 DYNC2H1 EIF4E2 ENPP3 ESR1 ETS2 FGF13 FGFR2 FIGN FOXP4 FRY GABRG3 GHR GPC5 GSTT1 HHAT HLA-C HLA-DPB1 HLA-DQB1 HNF1B HRH4 IL12B IL1RAP KCNH1 KIF16B KRT8 LIPC LRFN2 MGMT MIER2 MIGA2 MIPEP MTMR3 MTX1 MYO10 NALCN NCOA2 NEK10 NPHP4 OSCAR PHACTR2 PKP2 PLCB1 POU3F3 PPL PRDM15 PTH2R PYY RAD51B RAD52 RALY RYR2 SAXO1 SC5D SEZ6L2 SH2B3 SLC30A8 SLC35D2 SLC6A6 SYNE3 SYNGR2 TERT TGM5 THSD7B TMEM106B TMEM26 TP63 TRIM49 TSPAN15 TTLL7 TUBA1C UBE3A VTI1A XXYLT1 ZNF254 ZNF670
Column: CAM4-10-3700-s008.xlsx-sheet-Unnamed_13
Caption: with traits of lung cancer from the GWAS catalog on 10 October 2017 (Table **S1**)  Table S1  Click here for additional data file

Genes (594): ABHD2 ABI3 ABR ACVR2B ADAMTS8 ADAR AEBP2 AGAP2 AGRN AIFM2 AKAP11 AKNA ALAD ALG10 ALG10B ALPK1 ALS2CL AMMECR1 AMOTL2 AMPD2 ANKIB1 ANKRD46 ANKRD52 ANKS6 ANXA11 AP1B1 APOBEC3D APOBEC3F APOL6 ARHGAP20 ARID5A ARL8A ARMH4 ARNT ASB1 ASB2 ASH1L ASH2L ATAD2B ATP2A2 ATP2B1 ATRX B3GAT3 BAIAP3 BATF2 BCCIP BCL2L11 BCL7B BCL9L BIRC5 BMF BMPR1A BMS1 BNIPL BST1 BTBD1 BTBD9 C1orf115 C1orf159 C2CD2 CA5B CAPN3 CARD8 CARHSP1 CCDC25 CCDC50 CCL22 CCNB1 CCND2 CD3E CD44 CDC40 CDK6 CENPN CEP164 CES3 CFLAR CHDH CHMP1A CHN1 CHST6 CIITA CILK1 CLEC16A CLEC7A CLIC5 CLTC CNOT7 CNTD1 COPS2 COX19 CREB1 CREB5 CRTC1 CS CSRNP2 CTDSPL2 CTSO CUL2 CXCL16 CYB5A CYP4B1 DAZAP2 DBF4 DBNL DBT DCAF16 DCLRE1A DDX6 DEDD DENND1B DENND5B DEPDC1B DHX33 DIS3 DNAJC14 DNHD1 DSG2 DTL DTX4 DUSP4 DUT DVL2 DYRK2 E2F3 EIF4E2 ELP2 ENAH ENGASE ENY2 EPAS1 EPB41L1 EPB41L4A EPHA2 ERBB2 ERI3 EXOC7 F2R FAM117B FAM8A1 FAS FBXO45 FECH FGFRL1 FGL2 FHDC1 FHIP2A FHIP2B FIRRM FLVCR1 FLYWCH1 FOXA3 FOXD2 FOXP2 FURIN FZD8 G6PD GALM GALNT4 GATAD1 GATC GFPT1 GIGYF2 GNAI1 GNPDA2 GOLM2 GPD2 GPHN GPR132 GPR176 GPR68 GPRASP3 GPRIN3 GSTCD GSTM3 GTF2F1 GTF3C2 H6PD HAS3 HAUS2 HAVCR2 HBS1L HEATR1 HERC4 HIF1AN HIVEP3 HNRNPA3 HNRNPU HOMER1 HSPA5 HSPD1 HUNK IDE IDS IFFO2 IFI44L IKBKB IKBKG IL15 IL16 IL32 IL34 IL6ST ILF2 IRF4 ISM1 ISOC2 ITGA3 ITPR1 JDP2 JMJD1C JUN KCND2 KCNJ8 KCNN4 KCTD2 KCTD7 KDM1B KDM5A KIAA0408 KIAA0513 KIAA1549 KPNA1 KPNA3 KPNB1 KRABD3 KRAS L2HGDH LAPTM5 LARP1 LCOR LDLRAD2 LIG3 LIN54 LPAR2 LPGAT1 LRP2BP LRRC8E LSM14A MACC1 MACF1 MAML3 MAP3K2 MATCAP1 MATCAP2 MBTD1 MBTPS2 MCM8 MCOLN1 MCOLN2 MECP2 MEF2C METTL8 METTL9 MFAP1 MFHAS1 MGA MIB1 MIER3 MIX23 MKRN1 MKRN2 MLLT10 MLLT11 MOGS MPEG1 MR1 MRPL19 MRPL35 MRPL48 MRPS18A MSH3 MTHFSD MUC13 MXD4 MYEF2 MYL6B NAA15 NAGK NAV1 NCAPH NDUFS1 NECAP1 NF1 NFATC1 NFATC2IP NFIB NHEJ1 NHSL3 NIPAL3 NLN NLRC5 NOL10 NOL11 NPAS2 NR3C1 NSF NT5DC3 NTN1 NTRK2 NUCKS1 NUDT4 OBSCN OCRL OPA1 OPRL1 ORAI2 OSBP P2RX1 P2RY13 P4HA1 PAFAH1B1 PAIP2B PAN3 PAPLN PAQR3 PBK PBRM1 PBX1 PCBP2 PDE3B PDE4C PDIA3 PDK2 PDP2 PDXK PEX26 PEX5 PGGT1B PGPEP1 PHETA2 PHF6 PI15 PI4K2B PIF1 PIK3IP1 PITPNM3 PLAT PLCB1 PLCG1 PLEKHB2 PLEKHG4B PLIN5 PLOD1 PM20D2 PML PNO1 PODNL1 POFUT3 POGZ POLQ POLR2E PPIL2 PPM1B PPP1R3B PPP2R1B PPP3CB PRKAB2 PRKACB PRKCA PRKCH PRKRIP1 PROM2 PRPF40A PRR11 PSMD8 PTGS1 PTPN7 PTPRB RAB11FIP4 RAB14 RAB1A RAB3GAP1 RAB43 RABEP1 RAD23B RAD9A RALA RALGAPB RAP2A RAPGEF3 RARA RASGRF1 RBL1 RBMS2 RCHY1 REEP3 RELB RFC1 RFC5 RGL1 RGS11 RHOG RIMOC1 RIMS3 RNASEH1 RNASEH2C RNASEK RNF125 RNF126 RNF144B RNF157 RNF169 RNF207 RNF41 RPL28 RPS6KA2 RRP15 RSAD2 SAMD5 SAMD8 SCMH1 SCN1A SCN8A SCOC SEC23IP SEC24A SECTM1 SEH1L SERAC1 SERBP1 SERF1A SESN2 SESTD1 SETBP1 SETDB1 SGSH SH3BP2 SH3KBP1 SIGLEC1 SIGLEC8 SIKE1 SKA1 SKA3 SLC16A2 SLC25A15 SLC25A23 SLC25A35 SLC2A11 SLC35H1 SLC37A1 SLC38A1 SLC38A2 SLC39A6 SLC44A5 SLC45A3 SLC46A2 SLC4A4 SLC7A11 SLC7A2 SLC9A5 SMAD5 SMAP2 SMARCA2 SMARCE1 SMC4 SNRPB2 SNX29 SNX5 SP1 SPATA2L SPN SPOCK2 SPRY4 SPSB1 SPTB SPTY2D1 SRA1 SRD5A1 SRGAP1 ST3GAL5 STAU2 STC2 STK10 STK40 STMN1 STX18 STX7 SUDS3 SUN2 SUPT16H SUPT3H SUSD4 SUV39H2 SV2A SYNJ1 SYT13 TAOK1 TASP1 TBC1D10C TBC1D12 TBC1D24 TBX19 TCF21 TCHP TDG TEF TET3 TFDP2 TGFBR1 TGM2 THAP3 TIPARP TLR7 TLR8 TM9SF3 TMED2 TMED5 TMEM125 TMEM170B TMEM63C TMEM64 TMEM86B TMEM92 TMOD3 TMUB2 TMX2 TNFRSF14 TNKS2 TNNI1 TOMM20 TOR1AIP2 TPK1 TPM3 TPP1 TRIB3 TRIM41 TRIM59 TRIOBP TRMT61A TSG101 TSNAX TTYH3 TUSC2 TXLNG TXNDC5 TXNL4A UBA52 UBASH3A UBR2 UBXN7 ULK3 UPF1 USP40 USP46 USP47 UTP6 VANGL1 VAPA VCPIP1 VMA22 VPS26B VPS54 WASF3 WDR76 WNT10A WNT7B XBP1 XPO7 XRCC2 XRRA1 YAF2 YPEL2 ZBP1 ZBTB2 ZBTB39 ZBTB44 ZBTB5 ZC3HAV1L ZCCHC2 ZCWPW1 ZER1 ZFC3H1 ZKSCAN3 ZMYM2 ZMYM3 ZNF236 ZNF264 ZNF280D ZNF286A ZNF385B ZNF451 ZNF468 ZNF500 ZNF510 ZNF557 ZNF605 ZNF619 ZNF629 ZNF641 ZNF681 ZNF70 ZNF740 ZRANB1
Column: CAM4-10-3700-s006.xlsx-Supplementary_Table_S4-Supplementary_Table_S4
Caption: 11,756 regulatory axes, including 23 eSNPs of miR‐3130‐5p and 596 mRNAs in trans (Table **S4**)  Table S4  Click here for additional data file

Genes (1718): AAK1 ABCA12 ABCC12 ABCD3 ABHD17B ABHD17C ABHD2 ABHD4 ABI2 ABI3 ABL2 ABR ABT1 ACACA ACADSB ACIN1 ACKR2 ACKR4 ACVR2B ACVRL1 ADAM23 ADAM28 ADAM33 ADAMTS8 ADAMTSL3 ADAR ADARB1 ADCY1 ADCY6 ADCY7 ADD2 ADGRA1 AEBP2 AFF1 AFF2 AFF3 AGAP2 AGO1 AGPAT4 AGRN AIF1L AIFM2 AIG1 AIRIM AK2 AKAP11 AKAP7 AKNA AKT2 ALAD ALDH1A2 ALDH5A1 ALDOB ALG10 ALG10B ALG13 ALPK1 ALS2CL AMBN AMER2 AMMECR1 AMOTL2 AMPD2 ANGPTL7 ANKH ANKIB1 ANKRD28 ANKRD34A ANKRD45 ANKRD46 ANKRD52 ANKS6 ANO5 ANOS1 ANTXR2 ANXA11 ANXA8 ANXA8L1 AOC3 AP1B1 AP1G1 AP3D1 AP3S2 APC APH1B APLF APOBEC3D APOBEC3F APOL6 APOLD1 ARF3 ARFGEF3 ARHGAP20 ARHGAP35 ARHGEF38 ARID3B ARID5A ARL10 ARL8A ARMH4 ARNT ARPIN ARSB ASB1 ASB13 ASB2 ASB3 ASB9 ASH1L ASH2L ASIC1 ASPNAT ATAD2B ATF5 ATG16L1 ATL1 ATOH7 ATOH8 ATP2A2 ATP2B1 ATP2B4 ATRNL1 ATRX ATXN1L ATXN7L3 AXIN2 B3GAT3 BABAM1 BAIAP3 BATF2 BAZ1B BCCIP BCL2L11 BCL7B BCL9L BCLAF3 BHMT BICD2 BIRC5 BMF BMPR1A BMPR1B BMPR2 BMS1 BNIP2 BNIP3L BNIPL BPY2 BPY2B BPY2C BSPRY BST1 BTBD1 BTBD9 BTNL8 C10orf67 C14orf132 C16orf90 C1orf115 C1orf159 C1orf21 C21orf91 C2CD2 C2orf72 C3orf38 C5orf63 CA5B CAB39L CACFD1 CACNA1C CACNA1E CACNA1G CACNB4 CACNG1 CACUL1 CALCOCO2 CALHM1 CALML3 CALN1 CAPN13 CAPN15 CAPN3 CARD8 CARHSP1 CAVIN1 CBFA2T2 CBL CBX6 CC2D2B CCDC170 CCDC25 CCDC3 CCDC47 CCDC50 CCDC83 CCDC93 CCDC97 CCL22 CCM2L CCNB1 CCND2 CCNK CCSER2 CD109 CD164 CD3E CD44 CD84 CD99L2 CDC14B CDC40 CDC42BPA CDH17 CDH18 CDH6 CDK19 CDK5R1 CDK6 CDKN2B CDON CDX1 CELF3 CENPN CEP126 CEP164 CERS5 CES3 CFAP20DC CFAP210 CFAP47 CFAP70 CFC1 CFLAR CHCHD7 CHD2 CHDH CHID1 CHMP1A CHN1 CHP1 CHRM5 CHRNA3 CHRNB2 CHST11 CHST6 CHTF8 CIITA CILK1 CITED4 CLCA1 CLCN5 CLEC16A CLEC7A CLIC5 CLMP CLN8 CLNS1A CLTC CLVS1 CMIP CMTR1 CNDP2 CNKSR2 CNNM1 CNOT7 CNP CNPY4 CNTD1 CNTN2 COA8 COL4A2 COL5A1 COMMD6 COPS2 COPS7B COX18 COX19 CPEB3 CPNE8 CPSF7 CREB1 CREB3L1 CREB3L2 CREB5 CREG1 CRIPTO CRISP1 CRISP3 CRTC1 CRX CRYBG3 CS CSDE1 CSMD3 CSRNP2 CTAGE1 CTDSPL CTDSPL2 CTSB CTSE CTSO CUL2 CWC25 CXCL12 CXCL16 CXCL6 CXCR5 CYB561D1 CYB5A CYP11B1 CYP19A1 CYP21A2 CYP26B1 CYP27C1 CYP2C18 CYP3A43 CYP4B1 DAZ1 DAZ2 DAZ3 DAZ4 DAZAP2 DBF4 DBH DBNL DBR1 DBT DCAF16 DCAF7 DCDC2 DCLRE1A DCP2 DCX DDN DDX17 DDX4 DDX6 DEDD DELE1 DENND11 DENND1B DENND5B DEPDC1B DERL3 DFFA DHCR24 DHX33 DIDO1 DIO2 DIRAS1 DIS3 DIS3L DLG2 DLG3 DLL4 DMAC1 DMD DNAJA2 DNAJB6 DNAJC14 DNAJC25-GNG10 DNHD1 DOLPP1 DOT1L DPH7 DPP10 DPP6 DPYSL5 DRAM2 DRP2 DSC1 DSC2 DSG2 DST DTL DTX3L DTX4 DUSP14 DUSP4 DUT DVL2 DYNC1I1 DYRK2 E2F3 EDC3 EDEM1 EEF1AKMT3 EEPD1 EFHD1 EFR3A EID2B EIF1AD EIF4E2 ELAVL1 ELMOD1 ELP2 EML5 ENAH ENGASE ENTPD1 ENY2 EPAS1 EPB41L1 EPB41L4A EPB41L5 EPG5 EPHA2 EPHA7 EPHB4 EPHX3 EPPIN ERAS ERBB2 ERBB3 ERC1 ERCC6L2 ERI3 ESR1 ESS2 ETV4 EVI5 EXOC7 EXOSC9 F11R F2R F2RL3 FAM107A FAM110C FAM111B FAM117B FAM219A FAM227A FAM229B FAM53C FAM8A1 FARSA FAS FBLN2 FBXL2 FBXO10 FBXO32 FBXO40 FBXO45 FBXO8 FBXW11 FCHSD2 FCRL1 FCRL4 FDX1 FECH FERD3L FGF7 FGF9 FGFRL1 FGL2 FHDC1 FHIP2A FHIP2B FIRRM FKBP14 FKRP FLT4 FLVCR1 FLYWCH1 FMN2 FMNL2 FMOD FNDC5 FNTB FOXA3 FOXD2 FOXK1 FOXL1 FOXO3 FOXP2 FRAS1 FRMPD2 FRY FURIN FUS FXN FZD4 FZD8 G6PD GAB1 GABRB3 GABRG1 GAD2 GALM GALNT16 GALNT4 GALNT6 GARIN1A GATA5 GATAD1 GATAD2B GATC GCNT2 GDAP2 GFI1 GFOD1 GFPT1 GFRA3 GGACT GGCX GGT6 GHR GIGYF2 GIMAP6 GINS3 GJA9 GJB1 GK5 GLT1D1 GLYAT GLYCTK GLYR1 GMPPB GNAI1 GNG10 GNL1 GNPDA2 GOLGA1 GOLGA6L9 GOLM2 GOLPH3L GPAM GPAT4 GPATCH2L GPCPD1 GPD2 GPHN GPIHBP1 GPM6B GPR107 GPR132 GPR158 GPR176 GPR26 GPR61 GPR68 GPRASP3 GPRIN3 GPS1 GRAMD2A GRID1 GRIK4 GRIN2A GRIN3A GRIP2 GSDME GSG1 GSTCD GSTM3 GTF2F1 GTF3C2 GUCD1 GYPA GYS1 H6PD HAPSTR1 HAS1 HAS3 HAUS2 HAVCR1 HAVCR2 HBS1L HCN3 HDHD5 HEATR1 HEG1 HELZ HEPACAM HERC4 HEY1 HHIP HIC2 HIF1AN HIPK2 HIVEP3 HK2 HMGA2 HNRNPA3 HNRNPU HOMER1 HOXA7 HOXA9 HOXB13 HPCAL4 HPS4 HPS5 HPSE2 HRH1 HS1BP3 HS6ST2 HSD17B2 HSPA5 HSPD1 HTR3A HUNK IBA57 IDE IDH3B IDS IER5L IFFO2 IFI44L IGDCC4 IGSF1 IGSF9B IHH IKBKB IKBKG IKZF2 IL13RA1 IL15 IL16 IL17RD IL17REL IL20RA IL20RB IL32 IL33R IL34 IL6ST ILF2 ILF3 ILRUN ING3 IP6K2 IQCE IRAK3 IRF4 IRGQ ISM1 ISOC2 ITGA10 ITGA3 ITGA4 ITPKC ITPR1 ITPRIP ITPRIPL2 ITSN1 JADE2 JAGN1 JAK1 JAKMIP3 JAZF1 JCAD JDP2 JMJD1C JMJD4 JMJD6 JMY JPH2 JPH3 JUN KANSL1L KANSL2 KBTBD12 KBTBD8 KCNA7 KCNAB1 KCNC4 KCND2 KCNE4 KCNE5 KCNF1 KCNJ11 KCNJ12 KCNJ14 KCNJ2 KCNJ8 KCNK9 KCNN4 KCNS1 KCNS2 KCTD16 KCTD2 KCTD7 KDF1 KDM1B KDM2A KDM5A KDM6A KDM7A KIAA0319 KIAA0408 KIAA0513 KIAA0930 KIAA1210 KIAA1549 KIF13B KIF1B KIF6 KIFBP KIR2DL3 KLB KLF12 KLHL18 KLHL31 KLRD1 KMO KMT2E KMT5A KMT5B KMT5C KPNA1 KPNA3 KPNA6 KPNB1 KRABD3 KRAS KRT6A KRT73 KRTAP3-2 KSR2 L2HGDH LAMC2 LAMP1 LAPTM5 LARP1 LCA5 LCOR LDAH LDLRAD2 LGALS8 LGI2 LGR4 LHFPL1 LHFPL2 LHFPL4 LIF LIG3 LIMD1 LIN28A LIN54 LMBR1L LNPK LPAR2 LPGAT1 LPP LRBA LRIG1 LRP2 LRP2BP LRPAP1 LRRC14 LRRC55 LRRC8C LRRC8E LRTOMT LSAMP LSM14A LTBR LTN1 LUZP1 LYPD1 LYRM2 MACC1 MACF1 MACROD2 MAGEB3 MALT1 MAML3 MAMLD1 MAP3K2 MAP4 MAP7D3 MAPDA MAPK1 MAPT MARK4 MAST4 MATCAP1 MATCAP2 MAVS MB21D2 MBP MBTD1 MBTPS2 MCAM MCC MCHR1 MCM8 MCOLN1 MCOLN2 MCTP2 MDFI MECP2 MED31 MEF2C MEF2D MEGF10 MEOX1 METTL15 METTL8 METTL9 MFAP1 MFHAS1 MGA MGAM MGAT3 MIB1 MICB MID1 MIEF1 MIER3 MIOX MIP MIX23 MKRN1 MKRN2 MKX MLF1 MLLT10 MLLT11 MOB3B MOCS1 MOGS MORN3 MPEG1 MPP1 MPPED2 MPZL3 MR1 MRE11 MROH9 MRPL14 MRPL19 MRPL2 MRPL35 MRPL48 MRPS18A MSH3 MTCL3 MTHFSD MTMR10 MTSS1 MTURN MUC13 MUC20 MXD1 MXD4 MYCBP MYCN MYEF2 MYH14 MYL6B MYLK MYO5A MYO5B N4BP3 NAA15 NAA40 NABP1 NAGK NAIP NALF1 NAV1 NAV2 NAV3 NAXD NBPF15 NCALD NCAPH NCBP2 NCLN NCOA7 NCR3LG1 NDST1 NDUFS1 NEBL NECAP1 NECTIN1 NEDD8 NEMP1 NEURL1B NF1 NFATC1 NFATC2IP NFATC3 NFIB NHEJ1 NHSL3 NIPAL3 NKX2-3 NLE1 NLGN2 NLN NLRC5 NME2 NMRK2 NOL10 NOL11 NOL4L NOP9 NOS1 NOTCH2 NPAS2 NPAS3 NPLOC4 NPR3 NPTXR NR1D2 NR1I2 NR3C1 NRIP2 NRIP3 NRP1 NSD2 NSF NSFL1C NT5DC1 NT5DC3 NTN1 NTRK2 NUCKS1 NUDT4 NUGGC OBSCN OCLN OCRL ODF2L OIT3 ONECUT2 OPA1 OPA3 OPCML OPRL1 OR13A1 ORAI2 ORC1 ORC4 OSBP OTUB2 OTUD3 OTUD7B OTULIN OXA1L OXGR1 P2RX1 P2RX6 P2RY13 P4HA1 PACSIN1 PADI3 PAFAH1B1 PAFAH2 PAIP2B PAK1 PAN3 PAPLN PAQR3 PARD6B PARD6G PARM1 PARP9 PARVA PATJ PAX1 PAX5 PAX8 PBK PBRM1 PBX1 PBX3 PCARE PCBP2 PCDH10 PCDHA1 PCDHA2 PCDHA3 PCDHA4 PCDHA5 PCDHA6 PCDHA7 PCDHA8 PCDHAC1 PCDHB10 PCDHB12 PCK1 PCSK5 PDAP1 PDE3B PDE4C PDIA3 PDK2 PDLIM5 PDP1 PDP2 PDPK1 PDPR PDXDC1 PDXK PDZK1 PEAK1 PEAR1 PELI2 PERP PEX26 PEX3 PEX5 PEX5L PGGT1B PGPEP1 PHC1 PHETA2 PHF2 PHF21B PHF24 PHF6 PHF8 PHLDB2 PHLPP2 PHTF1 PI15 PI4K2B PIF1 PIGB PIK3CG PIK3IP1 PIP4K2B PITPNM3 PKD2 PLA2G12A PLA2G2F PLA2G3 PLAG1 PLAT PLAU PLCB1 PLCG1 PLCXD3 PLEKHB2 PLEKHG4B PLEKHH2 PLIN5 PLOD1 PLXNC1 PM20D2 PML PMPCB PNMA3 PNO1 PNPLA4 POC1B-GALNT4 PODNL1 PODXL POFUT3 POGZ POLQ POLR1H POLR2E POMT2 POT1 POU2F2 POU4F1 PPARA PPEF1 PPFIA4 PPIL2 PPM1B PPM1F PPP1R3B PPP1R9A PPP2R1B PPP3CB PPP3R2 PRDM11 PRELP PRICKLE1 PRKAB2 PRKACB PRKAG2 PRKAG3 PRKCA PRKCH PRKRIP1 PROM2 PRPF40A PRR11 PRR14L PRR16 PRTG PRXL2B PSCA PSIP1 PSMC3IP PSMD8 PSMF1 PTAR1 PTCH1 PTGDR PTGFR PTGS1 PTP4A2 PTPN7 PTPN9 PTPRB PTPRT PURA PURB PXDC1 PYCR2 QTRT2 R3HCC1L R3HDM2 R3HDML RAB11FIP4 RAB12 RAB14 RAB15 RAB1A RAB1B RAB29 RAB30 RAB31 RAB3GAP1 RAB41 RAB43 RAB5C RAB6B RAB8B RABEP1 RABGAP1 RABL6 RAD23B RAD51D RAD9A RALA RALBP1 RALGAPB RALYL RANBP6 RANGRF RAP2A RAPGEF1 RAPGEF3 RAPGEFL1 RARA RASD2 RASGEF1A RASGRF1 RASGRP3 RASSF8 RBAK RBL1 RBM14 RBM19 RBM33 RBMS1 RBMS2 RCAN2 RCHY1 RCVRN REEP3 REEP5 RELB REPS2 RFC1 RFC5 RFX4 RGL1 RGS11 RGS5 RGS6 RGS9BP RHBG RHOBTB2 RHOG RHOV RIMOC1 RIMS1 RIMS3 RIMS4 RIOX1 RIPK1 RIPOR2 RNASE13 RNASEH1 RNASEH2C RNASEK RNF125 RNF126 RNF141 RNF144B RNF157 RNF167 RNF169 RNF19A RNF207 RNF212 RNF41 ROBO2 ROR2 RORB RPL28 RPL32 RPL37 RPRM RPS6KA2 RRAS2 RRM2B RRN3 RRP15 RS1 RSAD2 RSL1D1 RTF2 RTL10 RTP1 RUNX1T1 RUNX2 RWDD4 S100A16 S100A7A S100PBP SAMD5 SAMD8 SAP130 SARM1 SAV1 SCARB2 SCMH1 SCN1A SCN4A SCN8A SCOC SDE2 SEC14L4 SEC14L5 SEC22C SEC23IP SEC24A SECTM1 SEH1L SEMA3F SEMA3G SEMA5A SEMA6A SENP7 SERAC1 SERBP1 SERF1A SERF1B SERPINA7 SESN2 SESTD1 SETBP1 SETD6 SETD7 SETDB1 SF3B3 SFMBT1 SFR1 SGK1 SGK2 SGPL1 SGSH SH3BP2 SH3BP5 SH3BP5L SH3KBP1 SH3PXD2A SHE SHROOM3 SIAH2 SIAH3 SIGLEC1 SIGLEC8 SIK3 SIKE1 SIM1 SKA1 SKA3 SKIDA1 SLAIN1 SLC12A5 SLC15A4 SLC16A12 SLC16A2 SLC1A2 SLC1A4 SLC22A11 SLC22A13 SLC22A15 SLC24A1 SLC24A2 SLC24A3 SLC25A15 SLC25A23 SLC25A30 SLC25A34 SLC25A35 SLC25A36 SLC28A1 SLC2A11 SLC31A1 SLC34A1 SLC35C1 SLC35E2B SLC35F6 SLC35H1 SLC37A1 SLC38A1 SLC38A2 SLC39A6 SLC44A5 SLC45A3 SLC46A1 SLC46A2 SLC4A4 SLC4A7 SLC5A9 SLC60A1 SLC60A2 SLC6A6 SLC71A2 SLC7A10 SLC7A11 SLC7A14 SLC7A2 SLC9A5 SLCO1A2 SLCO2B1 SLFN13 SLIT1 SLITRK2 SLITRK3 SMAD3 SMAD5 SMAP2 SMARCA2 SMARCE1 SMC4 SMG6 SMIM43 SMIM5 SMURF1 SNED1 SNRPB2 SNX1 SNX18 SNX22 SNX24 SNX29 SNX30 SNX31 SNX5 SORL1 SOX6 SP1 SP6 SPACA1 SPAG1 SPATA18 SPATA2L SPATA6L SPCS2 SPECC1 SPECC1L SPEF2 SPIN3 SPINT1 SPIRE1 SPMIP4 SPN SPOCK2 SPON1 SPOUT1 SPRY4 SPRYD4 SPSB1 SPTB SPTBN1 SPTLC2 SPTY2D1 SRA1 SRD5A1 SRGAP1 SRSF1 SRSF10 SRSF12 SRSF2 SS18L1 SSH1 SSH2 ST18 ST3GAL5 ST6GAL1 ST8SIA3 STAU2 STC2 STEAP2 STK10 STK24 STK35 STK38 STK4 STK40 STKLD1 STMN1 STPG1 STUM STX18 STX7 STYK1 SUB1 SUDS3 SUN2 SUPT16H SUPT3H SUSD4 SUSD6 SUV39H1 SUV39H2 SV2A SWAP70 SYAP1 SYNJ1 SYPL2 SYT13 SYT15 SYT17 TAF7 TANC2 TAOK1 TASOR TASP1 TBC1D10C TBC1D12 TBC1D24 TBC1D4 TBC1D5 TBCEL TBX15 TBX18 TBX19 TBX2 TCF21 TCF7 TCHH TCHP TCTA TDG TEAD1 TEF TENM1 TESMIN TESPA1 TET3 TEX22 TFDP2 TGFBR1 TGM2 THAP3 THEM6 THRB THUMPD3 TIPARP TIPE3 TJP2 TLCD3A TLR4 TLR7 TLR8 TM9SF3 TMBIM4 TMCC3 TMED2 TMED3 TMED5 TMEM121B TMEM125 TMEM128 TMEM144 TMEM163 TMEM169 TMEM170B TMEM178B TMEM186 TMEM237 TMEM242 TMEM245 TMEM248 TMEM256 TMEM50A TMEM63C TMEM64 TMEM86B TMEM87A TMEM9 TMEM92 TMEM9B TMOD2 TMOD3 TMUB2 TMX2 TNFRSF14 TNFRSF19 TNKS2 TNNI1 TNPO2 TNRC6B TNRC6C TNS1 TOMM20 TOR1AIP2 TOR1B TP53 TP53I11 TP53INP2 TPCN2 TPGS2 TPK1 TPM3 TPP1 TRAF4 TRAK1 TRAK2 TRAPPC6B TRHDE TRIB3 TRIM10 TRIM27 TRIM3 TRIM41 TRIM5 TRIM58 TRIM59 TRIM67 TRIM7 TRIOBP TRMT10A TRMT61A TRMT9B TRPC5 TRPM8 TRPV3 TRRAP TSC1 TSEN2 TSFM TSG101 TSLIG3A TSNAX TSPAN11 TSPAN14 TSPAN7 TSPYL6 TTC14 TTC31 TTPA TTPAL TTYH3 TUFT1 TUSC1 TUSC2 TXLNG TXNDC5 TXNL4A TYSND1 TYW5 UBA52 UBASH3A UBE2H UBE2M UBE2R2 UBE4A UBL4A UBN2 UBOX5 UBR2 UBXN7 UGT3A1 ULK2 ULK3 UNC119B UPF1 UROC1 USF3 USP13 USP40 USP46 USP47 UST UTP6 UVRAG VANGL1 VAPA VAV2 VAV3 VCAM1 VCL VCPIP1 VCPKMT VENTX VGLL2 VGLL4 VIPAS39 VMA22 VOPP1 VPS13C VPS13D VPS26B VPS26C VPS54 VSIG10 VSX2 WASF3 WDR7 WDR76 WDR82 WDR91 WHRN WNK3 WNT10A WNT5A WNT7B WRNIP1 WSCD1 WT1 XBP1 XPO7 XRCC2 XRRA1 XYLT1 YAF2 YAP1 YKT6 YPEL2 ZBP1 ZBTB2 ZBTB39 ZBTB40 ZBTB44 ZBTB5 ZBTB8A ZC3HAV1 ZC3HAV1L ZC4H2 ZCCHC14 ZCCHC2 ZCCHC24 ZCCHC3 ZCWPW1 ZDHHC18 ZDHHC22 ZDHHC3 ZEB2 ZER1 ZFC3H1 ZFHX3 ZFP14 ZFX ZHX3 ZKSCAN3 ZKSCAN8 ZMAT3 ZMYM2 ZMYM3 ZNF106 ZNF182 ZNF236 ZNF250 ZNF264 ZNF28 ZNF280D ZNF285 ZNF286A ZNF3 ZNF317 ZNF320 ZNF33A ZNF35 ZNF365 ZNF385B ZNF385D ZNF41 ZNF445 ZNF449 ZNF451 ZNF468 ZNF470 ZNF500 ZNF510 ZNF526 ZNF532 ZNF555 ZNF557 ZNF572 ZNF605 ZNF609 ZNF619 ZNF621 ZNF629 ZNF641 ZNF667 ZNF680 ZNF681 ZNF689 ZNF70 ZNF707 ZNF71 ZNF740 ZNF773 ZNF793 ZNG1A ZNG1B ZNG1E ZNG1F ZNHIT6 ZRANB1 ZSCAN25 ZSCAN30 ZYG11B
Column: CAM4-10-3700-s003.xlsx-sheet-Supplementary_Table_S3
Caption: act as cis‐eQTL of miR‐3130‐5p, we retrieved 1732 mRNAs (Integrated Score ≥ 0.1; Table **S3**)  Table S3  Click here for additional data file

Paper: PMC8178510
